Source: Rummagene, which extracts columns of genes from supplementary tables. Genes are given as human symbols even where the study used another organism, and not in the table's order.

Genes (11): CGA GLS GGT1 SERPINA1 GUCY2C QPCT GAA GCG AGA TSHZ1 GLYAT
Column: v1.xml-Table_4-Unnamed_7

Paper: PMC4323424
